Paper: PMC3233434
Source: Rummagene, which extracts columns of genes from supplementary tables. Genes are given as human symbols even where the study used another organism, and not in the table's order.

Column: ijms-12-07732.nxml--Control_sheep; ijms-12-07732.nxml--Combined_groups; ijms-12-07732.nxml--Unnamed_4; ijms-12-07732.nxml--Gene_name
Caption: **Table 3**  Details of primers and amplicons of the 11 candidate reference genes used for qRT-PCR analysesACTBGYPCRPL19GAPDHYWHAZPGK1HPRTTFRCSDHAG6PDB2M
Genes (11): ACTB, B2M, G6PD, GAPDH, GYPC, HPRT1, PGK1, RPL19, SDHA, TFRC, YWHAZ
